Source: Rummagene, which extracts columns of genes from supplementary tables. Genes are given as human symbols even where the study used another organism, and not in the table's order.

Genes (33): MYEOV, PGCKA1, BCAS1, WDR72, LOXL4, CDH6, SMIM22, RARB, PLAC8, FUT2, PSCA, GCNT3, SAA1, CEACAM6, MDK, CTSS, CEACAM5, CFB, FER1L6, IRAG2, B3GNT6, BCL2A1, LYPD2, WFDC2, STRA6, CEACAM7, ALDH5A1, ACKR3, ST6GALNAC1, GLUL, HSD17B11, TCN1, EPHB2
Column: LARY-135-3732.nxml-TABLE_2-Gene

Genes (157): SELENOM, SAA2-SAA4, NME5, SLC15A2, HSD17B11, F2R, FER1L6, WDR72, PLEKHH2, MUC13, PGCKA1, STS, PSCA, OSR2, PLAAT3, SLC16A14, CXCL17, MLPH, GPRC5A, SLC2A10, TFPI, A4GALT, MDK, FUT2, KISS1, F3, PDE3B, CYP2B6, BCL2L15, SPOCK1, MECOM, TGFB2, FKBP10, ZG16B, TSPYL5, IRAG2, ANXA10, PLAC8, LOXL2, IRAK3, SYTL2, ELF5, ATP1B1, GASK1B, CFB, MYADM, PADI3, MMP7, STRA6, SEMA3A, TCN1, SLC44A4, C3, MUC4, GPCPD1, BCL2A1, AGR2, CCN2, TRIM31, BCAT1, EPHB2, B3GNT7, GABRP, BIK, INSR, IGFBP3, MYEOV, TMEM204, COX7A1, GSTA1, COXFA4L3, VSTM2L, GJB1, CDK14, SPRR2F, BCAS1, PLEKHG7, SPDEF, UPK1B, SAA1, MILR1, FUCA1, NOL4L, MMP13, CAPN13, BATF2, MUC16, DUOXA2, WNT5A, LOXL4, LCN2, PRKAA2, CEACAM7, SAA2, BATF, GLUL, FAM3C, KYNU, SLCO1B3-SLCO1B7, SMIM22, KRT23, GCNT3, ALDH1A3, SIX1, VMO1, LAMA4, SLC6A14, PXDN, NKX2-1, ACKR3, WFDC2, CCDC169, ERN2, SCGB1A1, HOXA9, ADAM28, CEACAM5, ISL1, RARB, ALDH3B1, GOLM1, SLCO1B3, SERPINF1, TBX3, COX6B2, NR2F2, CLIC5, IGFBP6, ADGRF1, LGALS1, VCAN, SLC16A9, SLC43A2, UCP2, ST6GALNAC1, PLAAT4, KRT8, MYL9, B3GNT6, VSIG2, CTSS, LYPD2, ATP12A, PODXL, SLC16A4, CDH6, MSLN, PLAT, MUC20, DEPP1, TCIM, IL32, COL12A1, DHRS9, ALDH5A1, VILL, CEACAM6
Column: LARY-135-3732-s005.docx-0-Gene

Genes (66): TMPRSS11B, KRT16, TGM3, MKRN3, MRGPRX3, SPINK7, KLK5, KRT78, CTSV, TACC1, NEFL, CRNN, PEG3, FDCSP, FAM25A, CRYAB, FOLR3, DSG1, SPRR3, KRT6C, RHCG, CWH43, IFNK, FAM25C, GPNMB, LCE3D, LRRC8E, CDH16, SIM2, EPGN, TRPV3, SPRR1A, DMRTA1, KRTDAP, PAPPA, TMPRSS11F, PLA2G4E, SLC7A5, NAV3, SLC7A1, PNLIPRP3, LAMB4, RSAD2, SLC5A1, TMEM154, ALOX12B, CRCT1, IGFL1, ELOVL4, VSIG8, BDKRB1, KRT6B, SLC28A3, SLURP1, WFDC12, CERS4, HOPX, IL36A, IFI6, HYI, LCE3E, SMIM3, PDZD2, MFAP5, CNFN, FOXG1
Column: LARY-135-3732-s001.docx-0-Gene

Paper: PMC12475552
